Gene lists read by software from the paper's tables and supplementary files (Rummagene). Names were converted to human gene symbols, whatever the organism studied; row order is not kept.

Genes (492): AARS1 ABRACL ACSS1 ADAM11 ADAM12 ADAMTS16 ADAMTS19 AFAP1L2 AFF3 AJUBA AKAP5 ALDH1B1 ANK2 ANKRD1 ANLN APOBEC3B ARHGAP11A ARHGAP18 ARHGAP19 ARHGAP26 ARHGAP33 ARHGAP42 ARL15 ARL4C ARL9 ASB3 ASF1B ASPM ATAD5 ATP1B1 ATXN7L2 AURKA AURKB B3GALNT1 B3GALT1 BACE2 BAIAP2L1 BEND6 BID BIRC5 BLM BMERB1 BMP6 BOK BRCA1 BRIP1 BUB1 BUB1B C1QTNF7 C21orf91 C5 C5orf34 CADM1 CAMK4 CCDC28B CCDC74A CCNA1 CCNA2 CCNB1 CCNB2 CCND1 CCND2 CCNE2 CCNJL CD200 CD34 CDC20 CDC25C CDC42EP1 CDC42EP3 CDC6 CDCA2 CDCA3 CDCA5 CDCA7 CDCA8 CDH10 CDH2 CDH4 CDK1 CDK6 CDKN3 CEBPG CENPE CENPF CENPH CENPI CENPK CENPL CENPM CENPU CEP55 CEP78 CERKL CHAF1A CHDH CHN1 CHTF18 CIP2A CKAP2 CKAP2L CLMB CLSPN CNIH3 CNTN1 COL11A1 COL12A1 COL16A1 COL1A1 COL27A1 COL6A6 CRABP2 CREB3L1 CSRP2 CUEDC1 CYP2U1 CYTH3 DACH1 DACT3 DBP DEPDC1 DEPDC1B DHFR DHX35 DIAPH3 DLGAP5 DLX5 DNMBP DOK5 DPF3 DPYSL3 DSCC1 DSP DTL DUSP5 DUSP6 DYRK2 E2F2 E2F7 EFNB1 EFNB2 EFNB3 EMX2 EPHA2 EPHA5 EPHB2 ERCC2 ERCC6L ESCO2 ETNK2 ETV1 ETV5 EVA1A EXO1 EZH2 F2RL1 FAM111B FAM149A FAM169A FANCA FANCD2 FANCG FANCI FARP1 FAT1 FBN2 FGF1 FGFBP3 FHDC1 FHL2 FHL3 FIGNL1 FIRRM FLI1 FLNC FLRT3 FLT1 FOXM1 FRMD4A FUT8 FZD7 GAB1 GAL3ST4 GALNT17 GBP4 GGCT GINS2 GINS4 GLI1 GOLGA6L9 GPT2 GREM1 GREM2 GTSE1 GUCY1A1 GYPC H2BC9 HAS2 HCN1 HELLS HIC1 HIRIP3 HJURP HMCN1 HMGB2 HMGN2 HMMR HOXA13 HOXD9 IFIT1 IGDCC4 IGFBP5 IL27RA IL32 INA IQGAP3 IRAG1 ISLR2 ITGA11 ITGA6 JAM2 KBTBD11 KCNMB4 KIF11 KIF14 KIF15 KIF18A KIF18B KIF20A KIF20B KIF22 KIF23 KIF2C KIF4A KIT KLF5 KLHL35 KRT17 KRT19 LBH LCA5 LFNG LIF LIG1 LIMCH1 LOXL2 LPAR2 LRRC1 LRRC17 LRRN1 MAD2L1 MB21D2 MCM10 MCM2 MCM4 MCM5 MCM7 MDGA1 ME3 MELK MEST MID1 MIPEP MKI67 MMP11 MMP16 MND1 MNS1 MSC MSH2 MTHFD1L MXRA5 MYBL2 MYH10 MYOF MZT2A NAV2 NAV3 NCAM2 NCAPD2 NCAPD3 NCAPH NCKAP5 NDC80 NDST1 NEIL3 NEK2 NES NFE2L3 NFKBID NGF NHSL2 NIBAN1 NLGN1 NMT2 NOTCH1 NPTXR NR3C1 NR3C2 NREP NRP2 NRXN3 NTM NTN4 NUF2 NUSAP1 OBSCN OCIAD2 ODAD2 OIP5 OLFM1 OR2A7 ORC1 ORC6 OSBPL1A PABPC4L PAFAH1B3 PAG1 PAK1 PARD3B PBK PCDH7 PCLAF PDE4DIP PDE5A PDGFB PDGFC PDLIM5 PER3 PFKFB2 PFKP PHGDH PHLPP1 PHTF2 PIMREG PIP5K1B PKNOX2 PLEKHG2 PLK1 PLK2 PLK4 PMAIP1 POC1A POLH POMK POSTN POU2F2 PPP1R13B PRAG1 PRC1 PREX2 PRICKLE1 PRPH2 PRPS1 PRR5 PRR5L PRSS23 PSMC3IP PTHLH PTPRD PTTG1 PUS7L RAB3B RAB3IP RACGAP1 RAD51 RAD51AP1 RAD54L RAPGEF3 RASGRP3 RASSF2 RBP5 RECK RECQL4 RFC3 RGMB RGS10 RGS3 RHNO1 RHOBTB1 RNASEH2A ROBO2 ROR1 RRM2 RTN4R RUSC2 S100A10 SAPCD2 SCN2A SCN8A SCUBE3 SDC1 SEMA3C SEMA6D SERTAD4 SETBP1 SFRP4 SGCG SH2D4A SH3BP4 SH3RF2 SHB SHCBP1 SHROOM2 SKA3 SKP2 SLC12A7 SLC1A4 SLC20A2 SLC2A11 SLC4A4 SLC7A3 SLC7A5 SMC4 SOBP SOX12 SPAG5 SPC24 SPC25 SPECC1 SPIN4 SPMIP6 SPRY1 STIL STING1 SULT1C4 SYDE2 SYTL2 SYTL5 TACC3 TACSTD2 TAFA2 TCF19 TENM3 TENM4 TES TET3 TK1 TLE4 TMEM117 TMEM119 TMEM44 TMPO TNC TNFRSF12A TNFRSF19 TNFSF4 TNXB TOP2A TOX TP53 TP53TG3D TPX2 TRAIP TRAK1 TRANK1 TRIB2 TRIM22 TRIM47 TROAP TSC22D1 TTK TUBB2B TUFT1 TYMS UBE2C UBL3 UHRF1 USP1 USP49 USP53 VASP VRK1 WFDC1 WNT11 XRCC2 YEATS4 ZBED3 ZFP14 ZGLP1 ZMAT3 ZNF16 ZNF185 ZNF367 ZNF469 ZNF608 ZNF667 ZNF703 ZNF704 ZNF93 ZWILCH ZWINT
Column: 41598_2024_58065_MOESM8_ESM.xlsx-ST7_common_genes-Unnamed_6

Genes (140): ADAM12 ADAMTS14 ADAMTS16 AFF3 ALDH1B1 ASF1B AURKA AURKB B4GALNT4 BMP6 BUB1 BUB1B C17orf100 C1QTNF7 CCNB1 CCNB2 CD200 CD34 CD37 CENPF COL12A1 COL1A1 DIAPH3 DIO2 DLGAP5 DLL3 DLX5 DPYSL3 DPYSL4 DSP DUSP6 E2F7 ENC1 EPHB2 ETV1 ETV5 EVA1A EXO1 EZH2 F13A1 F2RL1 FGF1 FGF9 FHDC1 FHOD3 FJX1 FNDC1 FOLH1 FRMD4A FZD7 GALNT18 GBP4 GFRA1 GINS4 GLI1 GOLGA6L9 GPR3 GTSE1 HAS2 HCN1 HMCN1 IGDCC4 IGFBP5 IL32 INA INHBA IQGAP3 ISLR2 KIF18B KIF20A KLHL35 KRT17 KRT19 LBH LFNG LIF LIMCH1 LMNB1 LOXL2 LPAR2 LRATD1 MB21D2 MMP3 MTHFD1L MXRA5 NAV3 NDNF NEIL3 NNAT NREP NTM NUSAP1 OCIAD2 OIP5 PHGDH PIMREG POSTN POU2F2 PRAG1 PRR5L PTTG1 RAB3B RASGRP3 RASSF2 RBP7 RGMB RTKN2 SAMD11 SCUBE3 SERTAD4 SFRP1 SFRP4 SHCBP1 SIX4 SKA3 SLC1A4 SLC27A6 SLC7A11 SLC7A3 SLC7A5 SNAI1 SORBS2 SPC24 SPC25 SYTL5 TENM4 TGFBI THY1 TNFRSF19 TNFRSF25 TNFSF15 TNFSF4 TOP2A TTYH3 TUBB2B UBE2C UHRF1 VANGL2 WFDC1 WNT11
Column: 41598_2024_58065_MOESM8_ESM.xlsx-ST7_common_genes-Unnamed_7

Genes (128): ADAM12 ADAMTS14 ADAMTS16 ADCY4 ALDH1B1 ANKHD1-EIF4EBP3 APLP1 BMP6 BUB1B C1QTNF7 CACNA2D3 CCDC18 CD200 CD34 COL12A1 COL1A1 CSRP2 CTSV DACT3 DIO2 DLGAP5 DLX5 DPYSL3 DPYSL4 DSP DUSP6 E2F7 EDN1 ENC1 ENPP5 EPCAM ETV1 ETV5 EVA1A EZH2 F13A1 F2RL1 FGF1 FGF9 FHOD3 FJX1 FNDC1 FOLH1 FRMD4A FZD7 GALNT16 GALNT18 GBP4 GFRA1 GPR3 GREM1 HAS2 HCN1 HMCN1 IGDCC4 IGFBP5 IL32 INA INHBA ISLR2 KIF18B KIF20A KRT17 LAMA4 LBH LFNG LIF LIMCH1 LMNB1 LOXL2 LRATD1 MB21D2 MMP3 MMP7 MSC MTHFD1L MXRA5 MYBL2 NCKAP5 NDNF NREP NTM NUDT6 OCIAD2 ODAD2 PCYT1B PHGDH POSTN POU2F2 PRAG1 PRPH2 PRR5L RAB3B RAD54L RASGRP3 RASSF2 RBP7 RTKN2 SAMD11 SCG5 SCUBE3 SERTAD4 SFRP1 SFRP4 SLC1A4 SLC20A2 SLC27A6 SLC7A3 SLC7A5 SORBS2 SUGCT SYTL5 TENM4 TGFBI THY1 TNC TNFRSF12A TNFRSF19 TNFRSF25 TNFSF15 TNFSF4 TOP2A TTYH3 TUBB2B UHRF1 VANGL2 WFDC1 WNT11
Column: 41598_2024_58065_MOESM8_ESM.xlsx-ST7_common_genes-Unnamed_8

Paper: PMC10987566 (part 4 of 4)
